Paper: PMC9853456
Source: Rummagene, which extracts columns of genes from supplementary tables. Genes are given as human symbols even where the study used another organism, and not in the table's order.

Column: fgene-13-1100787.nxml--Description
Caption: KNL1 was positively correlated with the marker genes of TAM, M2 macrophages and Tregs (**Table 4**)  Correlation analysis between KNL1 and gene markers of immune cells in GEPIA2CD8 + T-cellCD8BT-cell (general)CD3ECD2B-cellCD79ACD27TAMIL10M1 MacrophageIRF5COX2 (PTGS2)M2 MacrophageMS4A4ATregCCR8TGFβ (TGFB1)STAT5B
Genes (11): CD79A IRF5 CD8B STAT5B CD27 CD2 IL10 CCR8 CD3E STIM1 MS4A4A
